Source: Rummagene, which extracts columns of genes from supplementary tables. Genes are given as human symbols even where the study used another organism, and not in the table's order.

Genes (8): CCND2, RAD52, CDKN1B, FGF23, FGF6, TP53, PRKCI, BCL6
Column: mmc1.pdf-24-Unnamed_0; mmc2.pdf-43-Unnamed_0

Paper: PMC10983036
